Paper: PMC9404660
Source: Rummagene, which extracts columns of genes from supplementary tables. Genes are given as human symbols even where the study used another organism, and not in the table's order.

Column: mmc2.docx-4-Name
Caption: Multimedia component 2
Genes (8): CXCL10 GCLM OASL CCL2 GCLC IL6 NQO1 HPRT1
